Paper: PMC4354738
Source: Rummagene, which extracts columns of genes from supplementary tables. Genes are given as human symbols even where the study used another organism, and not in the table's order.

Column: 12906_2015_Article_579.pdf-1-Gene_symbol
Genes (26): ACP3, ADK, BACE1, C3, CALM1, CCNA2, CDK2, CES1, EGF, EGFR, FNTA, FNTB, GSTA1, KIF11, NCBP2, NUP98, PAPSS2, PDE5A, PIK3CG, PPIA, PPP3R1, PYGL, RAC3, SNRPA, TK1, TOP1

Column: 12906_2015_Article_579.pdf-2-HBB
Genes (9): ARL5A, FBXW7, GLO1, HBA1, HBB, NCBP1, POLL, PPP3CA, UPF1

Column: 12906_2015_Article_579.pdf-4-Gene_Name
Genes (25): ACP3, ADK, ARL5A, BACE1, C3, CALM1, CALM2, CALM3, CCNA2, CDK2, CES1, EGF, EGFR, FBXW7, FNTA, FNTB, GLO1, GSTA1, HBA1, HBA2, HBB, HPGDS, KIF11, NCBP1, NCBP2

Column: 12906_2015_Article_579.pdf-6-PAPSS2
Genes (10): PDE5A, PIK3CG, POLL, PPIA, PPP3CA, PPP3R1, PYGL, RAC3, SNRPA, TK1
